Gene lists read by software from the paper's tables and supplementary files (Rummagene). Names were converted to human gene symbols, whatever the organism studied; row order is not kept.

Genes (223): MAOB, CADM3, KLHDC8A, DCN, AIF1, NBL1, CALB2, NTM, MSX1, LGALS1, ASPN, CXCL12, AEBP1, ADRA1B, C1QA, COL1A2, PDPN, C1orf116, THY1, GMPR, PTGIS, FZD10, SEMA5B, CD14, LPAR3, F13A1, CDR2L, CDH3, FNDC1, SERPINF1, OMD, NKD2, COMP, SCGB1D1, COL12A1, PALM3, COL6A1, SCGB3A1, GLT8D2, VCAM1, ITGB2, TIMP3, AKAP19, CFAP144, ACTG2, COL16A1, OLFML1, CD248, MMP11, COL6A2, ALPL, SMOC2, BNIPL, FOXJ1, FCER1G, TUBB2B, ADAMTS12, IGF2, VSIG2, BGN, TMEM158, SLC4A11, PRSS33, MMP13, TRIM29, ZNF440, ADAM12, TYROBP, ID4, ISLR, COL5A2, COL3A1, TEKT2, HTRA3, PDLIM3, GFPT2, POSTN, PDGFRB, MAPK8IP1, CCL21, ITGA11, GPX3, SULF1, MMP2, MMP14, EPYC, RARRES1, ACTA2, MFAP5, CTSK, COL1A1, FSTL3, ISM1, SPOCK2, CKB, LEF1, COL8A1, S100A6, GAS1, ALDH5A1, SFRP4, THBS1, EMILIN1, VGLL1, CCL11, CNN2, ATP1B2, CLIC3, SFRP2, FOLR2, COL11A1, COPZ2, UGT8, THBS2, EHD2, TGFBI, PRRX1, TMEM176A, LOX, CCDC146, NXPH4, MXRA8, CXCL14, CRYAB, CXCL1, SPDEF, S100A9, TMEM221, CCN2, CSF1R, ECM1, PMEPA1, IGFBP6, INHBA, VSIG4, LOXL1, GJB2, LUM, GDPD2, SNAI2, CIMAP3, FN1, NSG1, S100A8, C1QB, CALML5, KIF1A, PCOLCE, ALOX5AP, LIX1, LAPTM5, S100A4, CFAP276, MFAP4, COL5A1, IMPG2, CYP4X1, TAGLN, COL10A1, PNOC, FILIP1L, LGR5, FST, FIBIN, CIMIP2B, FAP, COL6A3, NR5A1, SPARC, COLEC11, KLK10, CTHRC1, C1QC, CNTFR, SPMIP6, ACY3, MSC, SAA1, LRRC15, MAL, CMBL, FBN1, CCDC80, TNC, COL5A3, PLAU, VSIR, TMEM176B, RCN3, SCGB1D2, SCGB2A1, PODN, ANTXR1, CFD, ADAMTS2, DPT, CLMP, GMNC, CDH11, SPP1, ELAPOR1, KLK6, EFEMP1, SERPINE1, CLDN16, ZIC1, CRISPLD2, OLFML2B, KRT6A, NOTUM, CCN4, WNT10A, HTRA1, VCAN, SP5, FAM20A, NNMT, VSTM2L, NT5E, COL9A2, CREB3L1, COLEC12, ZIC2
Column: mmc4.txt--Symbol

Paper: PMC10950510
